Source: Rummagene, which extracts columns of genes from supplementary tables. Genes are given as human symbols even where the study used another organism, and not in the table's order.

Genes (384): ABCG4, PUS1, TM9SF4, SLC23A2, YARS2, SUCLA2, ZNF540, UBXN6, WFDC2, BRF2, DAGLA, ANO5, PBX4, PIP5K1C, TM6SF1, SEH1L, THAP10, ATP6V0C, IDH3A, CS, ATRX, FZR1, STOML1, DCT, TUBG1, OTUD5, PIGQ, CDC123, SACK1H, TOP1, ADPRHL1, GCNT1, OTUB2, MARCHF9, BICD1, DCLK1, XKR7, EFNA2, FAIM2, P4HA3, PITPNM2, MMS19, TMC2, GALK2, G6PC3, FREM1, FSCN2, RBM11, CHRNA4, FLYWCH1, KSR2, GNA11, SETBP1, HSPH1, CACNA1C, FAABTP, PPHLN1, LRRC28, PLK5, ADARB1, GPRASP2, UBE2G1, ZCCHC18, SGSH, PRR36, MEIOB, PKNOX1, ACTR6, MLLT3, ERCC2, SLC25A16, GSKIP, ZDHHC24, NPIPA7, IGFBPL1, PVR, ZNF706, C14orf132, DUS1L, PKD1, ADRA2A, APLP2, CCNDBP1, ATXN7L3B, B3GLCT, CDK8, SLC68A1, CPNE7, PLCXD1, CDS2, HES7, RALGAPA1, SGSM2, THY1, DLGAP2, ATP2B3, DTWD1, RPAP1, SORCS3, POLR2A, PRDM11, MIS18A, VAPB, SCAI, SPIRE2, DDN, PRDM4, CDR2, MMP24OS, HUNK, SLC25A25, SLC35A2, MAP7D2, ASB7, DPF1, DGKH, TPX2, ASAH2B, C1QTNF4, ZNF441, VAMP2, TJP3, EIF4ENIF1, HECTD4, MOAP1, MAP1S, YWHAB, SRRM4, ORC5, FBXW9, AP3D1, HS6ST3, RBBP7, GRIK5, CCSER2, ORC6, ALKBH5, BAG4, SBK1, LINGO1, SNAPC2, PTK2B, RET, TMEM65, NDRG3, CACNA1H, ELK1, ADAMTS8, STK26, ARHGAP36, ITFG2, STAM, KBTBD4, SLC9A5, GNB3, GARIN5A, GALNT9, SSTR1, CWF19L1, ATP6V1H, LONP2, TESC, DCAF12L2, SHFL, RNF34, CSTF2, ST3GAL1, MYZAP, ZNF597, RMI1, OSTF1, GALC, CPEB1, BRMS1L, RPTOR, GSG1L, TEX29, FGD1, ATRNL1, CDIPT, GDE1, APOOL, CUX2, MEIS3, CEP170B, DNAJC24, TM9SF2, APAF1, IPO5, TERF2, GSTO2, POLE, ATP2A2, ZNF493, ADAMTSL2, CHAF1B, DISP2, GLCE, FRY, MAL2, TBC1D3L, TMOD2, MAB21L1, LZTS3, ARHGDIG, C12orf43, NRXN2, ZNF106, DGCR6, ZP1, AKR1E2, CHMP7, NPAS4, NIPAL2, TUBB4A, KCNC1, SLC24A3, ADISSP, MAP3K14, DPP3, CTSD, ANKRD26, REXO5, IL17RA, TAB3, BCAS4, SNX32, WARS1, SCO1, CELF4, B4GALNT1, EFTUD2, PPP2R1A, CDYL2, LCTL, FTO, SEC14L4, SYT5, CRB3, ADAMTS5, REPS2, SIRAL2, ELAVL2, SLC47A1, LDOC1, RAB40B, C1GALT1C1, CMTM4, DACT1, PDCD11, C2CD5, PGS1, KLHL42, NPTN, SYCE1, ALG1, HTR7, PHLDA2, DESI1, PDE2A, CDH22, TMEM74, CACNB1, XYLT2, NECAB3, FAM222B, BABAM1, CAMSAP3, ZNF174, ZNF512B, HAPSTR1, FAM171A1, DMKN, STXBP6, UBE2H, PTPRT, PRDM10, SDR9C7, ARPP19, LHB, PRDM15, SNURF, EXT1, TOM1, SSBP4, ZNF181, GCHFR, PLCB1, GPC3, YBX2, NUDT21, NAPB, SEZ6, NDUFAF6, ZNF546, ZSWIM3, RASL11A, SEZ6L2, TSLIG3B, SLC25A14, LRFN1, MAPK8IP2, CSRNP2, TIMM29, PTPRE, LENG9, HEXIM2, EIF4G2, BIRC2, RCVRN, MCPH1, ZFYVE27, CARS1, TRIM72, TSPAN18, RHEBL1, SPINT2, TANGO2, PKP2, NIP7, SEC61A2, ZNF57, BCR, CAPRIN2, CFAP20, FSD1, H4C16, TMEM74B, DLG2, CCNA1, GNPNAT1, CABLES2, ZNF287, AHSA1, MRM1, ARMCX3, BMS1, TNK1, STMN3, ZSCAN5A, DYNLT3, TAC3, DEAF1, USP22, FRAT2, GID4, VPS11, SHANK2, TIPE1, GNS, TAL2, EFR3A, DDX54, RHBDL3, HLF, GGT7, HDHD2, KCNH6, BRI3BP, TUBA8, PI4K2A, HMCN2, GLG1, FAM234B, TMEM250, CAMTA2, MICU3, LYSMD4, NEDD4L, SPIN1, PIANP, PRUNE2, RDH13, STK32C, ADNP, NIN, CDON, FIBCD1, P2RX6, DCAF4, SEMA6B, DOLK, KLF16, PTPA
Column: elife-70779-fig8-data2.xlsx-Raw_enrichment_results-Unnamed_160
Caption: of the adjusted p-value of each term. See also Figure 8—source data 1 and **Figure 8—source data 2**  Enrichment results of the genes in the consensus module (colored ‘turquoise’)

Genes (382): AARS1, RNF139, ICAM5, BRMS1L, ZC3HC1, GNAO1, ZNF592, RFK, GNPTAB, TRHDE, GIT1, GSKIP, PFAS, REPS2, PPP1R37, GPR179, PABIR2, NPHS1, KL, NAB2, PTER, CALHM1, RFC5, ANKS1B, HNRNPL, OCRL, PDPK1, LMAN1L, CTIF, MTUS2, VPS13A, KCNC2, PYDC1, RASD2, FASN, AHNAK2, PCCA, SPRYD4, TIMM50, DLGAP4, TERF2, RRM1, ADAMTS8, TAF4B, RITA1, SEC14L6, DNAJA4, GRIK4, AVPI1, NTRK3, FKBP4, TOMM34, SAMD10, ZNF574, PLPP7, DNM1L, RNF34, ARHGEF17, PUS7L, MAP1LC3A, ENTPD6, SLC2A11, ABITRAM, ACOT8, ZDHHC24, POLE, ZNF77, TM9SF4, CHRNA2, DCLK1, INSL3, KIF21A, SNPH, CACNB2, MAPK3, FNDC3A, ARK2C, LRRN4, CDS2, IFT38, RCN1, LRRC37A, MAP3K14, CERK, CTSF, INSM1, RASGRP1, CARS1, PISD, C15orf61, C1QTNF4, MAPK6, PRAG1, C11orf68, CDC123, TVP23B, SPINT2, CAMK1D, CCR10, POLR1G, TBCD, C19orf73, PRR36, RNF26, ZNF582, BAIAP2, MAGED2, ABAT, COCH, ZDHHC2, TIMP2, ARHGDIA, ABHD12B, PHLDA2, PWWP2B, ACTR1A, RAI2, NOS2, FLOT2, LRRC55, RBP5, SULF2, DCLRE1A, DZIP1, SSTR1, LHFPL3, MCOLN1, PTPA, DUSP14, KCND1, SOHLH2, CSNK2A2, SIM2, RAB40C, SAMD12, OTUB2, CCDC47, KNSTRN, AKR1C1, NPIPA9, AACS, PCBP3, APLP2, PGAP6, SBNO1, DDX54, GPN3, KCNS2, LRRC57, DPAGT1, CCN3, MYBBP1A, DDX21, PIM2, CACNA1G, FAM163B, PTPRT, USP2, CLDN6, FXR2, KCNG1, TUBA1B, OPCML, KBTBD11, TINCR, PPP1R12C, GRIA3, TM2D3, USP12, PROSER3, SLC25A15, PGM2L1, ASH2L, SNAPC2, SORCS1, CAMSAP3, RAP2A, AKAP10, WDR25, DGCR2, SERGEF, CATSPERG, PKP2, ZSCAN29, MIS18A, XKR4, ZFAT, CTSA, ATXN7L3, ZNF28, SLC7A4, SBK1, GPRASP3, RET, RRP12, TP53I11, MNT, GRIN2B, SLC37A1, ASB6, ABHD8, SEC23A, RHOV, CBLN1, ADNP, BCAT1, CENPN, AP3B2, ZNRF1, DDX24, DRG2, GRP, BCL7A, TMEM121B, ME3, SLITRK4, CDKN3, AKAP11, RAB3D, RIOX1, SHC3, PTDSS1, REXO1, H2AJ, KRTAP5-8, TRMT6, SLC4A8, SRSF6, USP25, ZNF682, ZNF597, SYNGR3, B3GLCT, TCF25, ASPDH, GFRA1, RPUSD4, SEZ6L2, BCL11B, SPATA2L, GABRB3, GSS, TUSC1, APC2, GRINA, NRIP2, REX1BD, ADPRM, EBF3, LANCL3, SLC26A11, SLC8A2, RORA, SOX1, PANK2, SEC16A, FANCF, GALNT18, STAC2, RHEBL1, LZTS3, GRIA4, RRAD, ENTPD4, SELENOV, TTC8, TBC1D30, ELL, ANKEF1, CNTNAP3, VAMP2, ZNF780A, DSN1, ZNF106, BRAP, RTBDN, SENP8, ZFYVE27, EEF2K, DDRGK1, PWWP3B, SORCS3, PRDM12, HPRT1, GNAS, DNMT3B, GRIN2A, PTHLH, HS3ST2, CLTCL1, ARMCX2, PRUNE2, ATP6AP2, NR2E3, CIT, CD276, OGFOD1, EIF1AX, GALNT9, RTN4R, ZWINT, AGTPBP1, SYT13, CSNK1G2, RASGEF1A, SHANK3, GID8, CERS3, WNT8B, SFXN2, MMD, KCNQ2, SART3, RAB26, CYP27B1, TPSB2, AZIN1, FOCAD, NUP88, TNFSF9, NMT1, CACNG5, BRSK1, ELAVL1, KSR2, PGAM5, ZNF711, ASMTL, PBX3, MEI1, PTMS, DNAJC5, KIF11, SNCG, MASTL, LRRC49, DDHD2, HDIP1, UBXN6, PNCK, C17orf75, SULT1A2, SYT4, NUDCD1, JSRP1, HUNK, HSD11B2, GABPB1, TJP3, DENND5B, STK24, DTWD1, STK26, SNAPC3, RACGAP1, PTGES2, MYZAP, PIP5K1C, ATCAY, FEN1, PDXK, GLA, ANKRD2, RASGRP2, TIPE1, DAAM1, ZNF681, PRPF19, MED9, SFRP5, PELI3, RIC8A, MARCHF9, GAS7, TG, SYNJ1, EPS8L2, ALKBH1, GAS6, ZNF630, NLGN2, RDH13
Column: elife-70779-fig8-data2.xlsx-Raw_enrichment_results-Unnamed_161
Caption: of the adjusted p-value of each term. See also Figure 8—source data 1 and **Figure 8—source data 2**  Enrichment results of the genes in the consensus module (colored ‘turquoise’)

Genes (381): KBTBD3, DOC2A, CORO1C, GGN, OSBPL8, SLC16A7, TJP3, MYO5B, RBM11, SPMIP5, PABIR2, CDKN2A, CNTNAP1, HAPSTR1, MROH1, PARD6A, KBTBD7, UPB1, VPS26B, TCEAL1, NLK, AMN1, WDR4, DDA1, GLTPD2, BEGAIN, DAPK1, KCNB1, CCDC25, VPS37A, RPAIN, SYBU, TCP11L1, GPR162, KPNA3, CHAC1, SIRPA, RFC5, GRIK4, SLX4, BLOC1S3, TMEM132A, UBE2L3, SELENOV, PRUNE2, FAM216A, LDHC, L3MBTL1, TIGD7, CCNP, RAPGEF1, WAC, LRRC4B, ANKLE2, SCML2, SMIM10L2B, PRPH, HOMER2, ZNF675, PDZD4, USP51, CDKN2D, GABRA5, DCX, TEDC1, DNAAF9, CA10, GCH1, OPCML, TMOD2, B3GNT4, MPP7, TIPE1, XK, ZNF726, MAP2K5, SOCS7, RALGPS1, KHDRBS3, RTN4RL2, KLHL26, FOSB, DYRK1B, YWHAZ, CASK, PENK, PPP1R12C, GNB1L, HS6ST3, USP31, DDX24, ZNF468, CLTCL1, YEATS4, TLE6, FHIP1B, STS, IPO5, HNRNPL, DNM1, FAM168A, MMP24, SFRP5, NETO2, PEX26, SACK1G, LOC102724594, MAP4K2, LRFN3, OTUD5, NOB1, ZFP1, RASGRF1, ARHGDIG, DDX55, MOCS3, TGFBR3L, CPLX3, EIF3C, EEF1A2, ATXN7L3B, ALPK3, SCN4A, CORO6, PVALEF, RITA1, PGAM5, OPRL1, THAP10, TUBA1B, STK26, ATF7IP2, INSM2, POLE, ACBD4, ZBTB7A, H4C16, CACNG4, GRM5, SENP8, BCL7A, DTX1, POLD3, MLLT1, ASIC1, ZNF526, ATRN, TCERG1L, ZFP28, RPRML, SRC, PORCN, TECTA, ST3GAL1, MAP2K4, CYP27B1, ARL2BP, UBE2D1, DPP3, GOLGA7B, TM7SF3, TUBB3, KIFBP, SFXN2, KIF21A, ARK2N, GNG2, PPP4R4, RUNDC3A, LRRC57, CHRNA4, TMX4, CALR, RASL11A, WSB2, HLCS, RNF24, THUMPD1, C2CD2L, RBFOX3, CARS1, ELAVL3, MAST1, TINCR, FBXO33, BLTP3B, CAMSAP3, SNAP25, RHNO1, SPATC1L, TMEM132B, TMEM117, CHM, GGT7, BAG4, EIF1AD, ENDOV, NECAB3, SH3GL2, CKS2, YARS2, TMEM245, QTGAL, SRPRA, RANGRF, BTBD2, JKAMP, ZNF335, PLK5, CTXN1, NDEL1, GLS2, SEZ6, NHS, RHBDL1, KL, CRHR1, CTIF, WBP11, SORCS1, CSNK1D, MSANTD4, PRR36, INPP5A, SIRT3, TBC1D31, SLC35E4, DBH, CDK5R1, MAFG, TUBGCP4, AFF2, EXOSC1, ANKRD16, MYO15A, MATK, ATP6V1C1, CNKSR2, ZNF239, ZFYVE27, UBE2I, URB1, CHAMP1, NEFM, NBEA, SVIP, KLHDC10, NOG, CELF6, USP2, CFAP410, POLR3E, SPTBN2, COMMD3, BAHD1, MAL2, DIPK1B, TNFRSF11A, CASKIN1, SMARCA1, HAUS2, REX1BD, TRAPPC6B, SCAF1, NTHL1, TOR1A, TFE3, CCNA1, ZNF317, CCDC3, GNB5, FIGNL2, FANCA, KLLN, LETM2, ISLR2, USP22, VRK1, EXOSC2, CATSPERG, PLAA, ARMCX1, TAFA5, PPP6R1, EML1, EXOC6, SULT1A1, SEMA4G, LSM14B, PTPRS, AS3MT, TDP1, XPNPEP1, DNMT3B, PARPBP, NAPB, NXPH4, C1QL3, ZNF628, MFHAS1, SLC5A3, LINGO3, ASB6, CSNK1G1, MYOM2, RNF121, NCAM2, TM9SF2, RBFOX2, PYGB, SSTR1, ATP9A, ITFG2, POLR2A, ACOT4, SMIM10L2A, FBXL20, SLC27A2, F7, KPTN, BMP2, TM2D3, MORN4, ST3GAL2, SLC2A13, PLBD2, SQLE, ZNF529, GATD1, P2RX5, EPOP, AMFR, BICDL1, ENOX1, CLSTN3, CCDC91, SCARF2, ARHGAP44, ATRNL1, PLCXD1, CSNK2A3, INCENP, GPR176, TLE4, NALCN, CHRNA5, PUS7, STN1, ZG16B, EFNB3, KCTD1, ZSWIM3, HEATR3, SLC7A1, RASGEF1A, STIM1, KCNN1, TOM1, CES3, LCN15, SYS1, FBXO27, SEL1L, CMIP, SENP3, RAI1, IFT38, ZNF48, RUSF1, ALDH1A2, CSNK1G2, SLC35C1, NDRG4, CAMK1D, SREBF2, RAB11FIP3, SYT13, CTSF, VPS13A, TSPYL5, GDPGP1
Column: elife-70779-fig8-data2.xlsx-Raw_enrichment_results-Unnamed_162
Caption: of the adjusted p-value of each term. See also Figure 8—source data 1 and **Figure 8—source data 2**  Enrichment results of the genes in the consensus module (colored ‘turquoise’)

Genes (382): CLIP3, CRTAC1, PITPNM3, BLCAP, ADISSP, ALG12, SLC7A1, PACSIN2, SC5D, DNASE1L1, CHP1, GOLGA2, SLC2A13, METTL15, WASHC5, UTP23, RHOT1, OXGR1, REXO1, LPIN2, RORA, MAFG, TTC5, PIF1, PRSS55, PDYN, AVPI1, TSPAN9, ZNF567, SNAPC2, PTPRS, PDE2A, PRKAR2B, DLEU7, DGKE, TAOK3, RHNO1, KNDC1, MINK1, UBL3, PPTC7, PTGIS, PLCB4, TLCD3B, YPEL4, PSMD13, TMEM65, PTGES3L, GNAO1, FBXO34, FBXO33, ZNF426, KCNMB4, HPRT1, TMX4, SERP2, SS18L1, IGF1, SPRED3, PSMD12, HACD1, TMEM62, TTC9B, USP25, FOXRED1, USP20, KLHL34, CCN3, BAIAP3, MMS19, TFAM, ZFR2, CEND1, SKA3, RERG, ARMCX3, ARNT2, SETX, VPS13A, GUCY1A2, LOC102724594, CCDC3, ELP3, SLC32A1, VAC14, RTL1, FXR2, KLHL26, SLC9A5, PIP4K2B, LCN15, SEPTIN5, STIM1, TLE4, ARVCF, ACTR6, SORL1, GSK3A, CEP41, GIT1, SMIM10L2A, PKNOX1, SYT1, RAB40C, ADAT1, ENTPD6, ZNF335, RRAGA, PPP1R3F, FBH1, EVL, HSPA12A, TCF25, ZNF845, HEXIM2, CCDC92, BEX5, TLE5, OPTN, PCDH19, PKP2, CDC25B, ZNF689, MTRF1, RAB6A, TRAP1, NELL2, ELAC2, PRNP, MATK, GABRG3, PKD1, DCLK1, FZR1, AASDHPPT, ATP6AP2, PGAP6, ANKLE2, CRY2, ADAMTS5, WDR5, FRMD3, NAPA, NECAB3, UBQLN2, PPM1H, HPS4, BOLA2, XPNPEP1, GFOD2, DOK6, RGS9, ZNF706, SLC2A3, MTMR7, R3HDM2, FIBCD1, TXNDC16, ARHGAP44, ZNF653, PPP4R4, FAM135B, DCUN1D2, TRPM2, DEGS2, CDH22, DYRK1A, CBX8, NACC1, DISP2, ZNF597, CDCA5, TEX30, DBNDD1, BMAL1, CCDC106, PRR36, WFDC2, TOM1L1, SFRP5, HK1, OSBP2, HAUS2, AP3D1, CIAPIN1, RMI2, CDH8, STK24, DNAJA1, KCNQ2, SLC25A15, PARP6, PAK5, GTPBP3, PTF1A, FHIP1B, DDX54, THY1, IFIT1, TIMM50, GIT2, CD99L2, TOM1L2, HSD11B1L, STMN3, PCNT, VPS26B, ZNF780B, RASD2, SLC35C1, TOX2, DCC, TAMALIN, FAM161B, GSS, BICD1, CNNM1, CAMKK1, B9D1, WSB2, NTRK3, EFNB3, CALR, RTN1, CCDC183, CNNM2, MAGEC3, DYM, SPTBN2, CRTC1, CREB3L3, GALC, CDKL5, SPATS2, SYNJ1, OSBPL8, EPN1, TMPRSS9, CDK20, SIX4, MAP1A, NDEL1, B3GNT4, ARPP19, CDH13, ULK3, PCCA, ARIH1, AS3MT, HRK, ASIC2, CHORDC1, DDHD2, RASGRF1, CYP26A1, ASMTL, CCKBR, SLC9A6, ELAVL2, PI4KA, SMARCD1, PDZD7, TOP6BL, PPM1F, KCNAB3, GRIN2A, EXOSC6, TPX2, CSMD1, QPCTL, KCNJ12, ZFP64, GNB5, DIAPH2, SIRT4, OCRL, HTR2C, PLD3, PGAM5, SMIM10L2B, ATF5, VSTM2B, SCX, PAK3, SLK, FOXK2, BPNT2, GNB3, PPP2R2D, SAFB, BRMS1L, DYRK1B, KRABD5, RPUSD2, CDR2, GGN, NUP93, NOTUM, TMEM59L, MAPT, ZDHHC24, WDR24, CSTF3, GLT1D1, GNG7, DIRAS2, SMNDC1, MTDH, FAR2, PSMC1, MARK4, SKOR1, TUBA8, MAB21L1, MAP2K4, LRRK2, PPP6R1, METTL1, NIPA2, PTGES3, STXBP1, CCNY, WAC, SP6, SPRING1, CST6, EARS2, MLST8, NEFL, NRIP1, LDAF1, FLYWCH1, SLC9A7, FOXRED2, TUNAR, CARM1, LRFN5, UQCC1, NPTX1, H2AJ, RNF112, MAP1LC3A, RAI2, GFRA1, ZNG1F, GABPB1, INTS5, CRB3, SLC25A32, NEUROD2, FAM171A2, ITFG1, ISM1, SYP, HINFP, PLEKHA2, BTBD1, WASHC2C, THYN1, VPS33A, ZFAT, ZNF470, MED21, CHRDL2, ZNF239, FRRS1L, UNC45A, TBC1D25, CSTF1, KLK10, ELAVL1, CHAF1B, SARM1, TOR1A, ASXL3, SHROOM2, CD6, SLX4, CYP1A1, ATRN, GLB1L3, PTPN5
Column: elife-70779-fig8-data2.xlsx-Raw_enrichment_results-Unnamed_163
Caption: of the adjusted p-value of each term. See also Figure 8—source data 1 and **Figure 8—source data 2**  Enrichment results of the genes in the consensus module (colored ‘turquoise’)

Genes (378): TIAM1, CNNM1, RNF139, ST8SIA3, TP53RK, DRG1, SFXN3, CELF6, FBXL19, SUDS3, PCDH19, ERICH6B, ANKRD2, TRPC5, MAPK8IP1, ARL17A, DGKH, ARMCX2, CABP1, SLC35F4, ADAM9, CIC, AKAP1, UBE2G1, TGFBR3L, CLTCL1, TUBA8, NELL1, GNA11, DPYSL4, GID4, FHOD3, MAP3K10, RPP25, ISM1, PIGQ, PNMA2, MTMR9, ATP2A2, ARL14EP, RAB40B, TSC1, FAM241B, EFNB3, GOT1, PHF20, ALKBH8, LRFN5, GDPGP1, EEF2, EFNB2, HCCS, EPB41L3, WDR24, TINCR, AURKA, HSPA14, WBP11, UBL4A, UNC119, FAM110B, TM9SF4, TUBB4A, HS3ST2, NFE2L1, SPTBN4, GNG7, BRAP, COX11, WDR13, SLC9A6, ZNF473, MAPK3, ANKEF1, ZNF549, BTBD10, IFNAR1, C19orf12, INHBC, DCLK1, SH2D3C, TTC8, C17orf107, DIRAS1, ANKRD24, SMNDC1, DYRK1B, TEKT5, SYT12, CRYM, FRMD3, PHKB, TOP6BL, LETM2, NECAB2, UBASH3B, TM9SF2, ZNF529, SPIN1, KCNK9, CORO7, RAD51, NALCN, KHDRBS3, MBTPS2, BTBD18, SLC38A1, TRUB2, NR4A1, CTXN1, MYO5B, GAS6, CRTC1, USP20, DPY19L2, MAP3K14, TLE4, ACOT8, RAD21, EPB41L4B, SCRT1, DNM1L, FBXO16, OR13A1, KBTBD6, DOC2B, GNB1L, ZFYVE27, SLC6A4, ARHGEF17, SLC24A2, PPIP5K1, IGLON5, ADAMTS10, DUSP5, LAPTM4B, RNFT2, ELMOD1, POLR2C, MYH10, YIPF2, RABL6, GPR137C, PLD3, INHBE, GSS, SPTLC1, EEF1A2, MINAR1, UBL3, ATP6V0D1, RUNDC1, PEG3, DMWD, SLC47A1, SLC25A15, AARS1, ANKLE2, PDGFRL, AQP7, INA, ZNF563, PPEF1, LASP1, RTTN, PSMD11, CTSF, WDR44, TPBGL, DEGS2, KCNK15, KCNJ14, LIN7A, RAB26, TP53TG3D, ARHGAP36, UBFD1, ITIH2, SPRED3, PRIM1, CACNG4, SPMIP5, ZNHIT2, SERPIND1, KCNH3, RIMS2, NNAT, GPR68, MLLT1, VWA8, CCKBR, TBCEL, SIM2, KREMEN1, HRH3, ASMT, EPN1, VAT1L, ZNF248, DENR, CSRNP2, TMEM62, TTLL12, THAP11, MAZ, GNPTAB, CDS2, ACTR5, LEO1, FGF13, M6PR, BEGAIN, HS3ST3B1, SLC25A22, BAIAP2, HSD11B1L, CPLX3, USP5, APBA2, ABCG4, MED31, CACNB2, KNSTRN, SYT1, PRRG3, PRDM15, CSTF2, NACC1, MTFMT, GDAP1L1, SNN, ZNF546, PARP2, PHYHIPL, CALB2, PGAP3, TESC, BCAS4, ABCA3, SORL1, CASK, TMC2, MEIOC, ARHGAP44, GPR107, RAP2A, FBXL16, MCPH1, MOV10L1, TUNAR, PABIR2, KLHL26, RITA1, CNNM2, NUDT10, SNAP25, NOTUM, CUL2, SGSH, ZNF667, SEC23A, CDKL5, ZNF512B, SMIM10L2A, GLB1L3, TUBGCP2, USP25, NCAM2, SNRPN, HSP90AA1, CDC25B, COQ6, ERCC2, TBC1D31, RIMBP2, PKP3, DNAJC28, RTF1, TASP1, CCDC183, C14orf132, SIX4, HSP90B1, HNRNPL, TMTC1, CNTN1, BEAN1, IDS, BMAL2, PIP5K1C, KIF20B, SUMO3, KREMEN2, ACAD8, TRIB1, PIK3R2, MPHOSPH8, FBXO3, RNASEH2B, SHFL, RAD51D, MEST, PTPRR, SUGP2, APBB1, VSTM5, TUSC1, PYGB, VPS33A, ZNF829, MYADM, RRM1, ALOX12B, SLC38A6, PRMT8, UNKL, RBFOX2, TLNRD1, SPIN3, MAP1LC3A, MYO5A, ADISSP, KLF16, VPS33B, CRY2, FANCM, PDZD8, RAC3, GAD2, COL5A1, COG5, P4HA3, UBQLN1, ZNF280B, TSPAN9, TAOK3, UQCC1, FGF9, ATP23, VWCE, ZSCAN29, OPTN, LBHD1, ADCY9, TM6SF1, GGT7, AGAP4, NCALD, KIF21A, PTPRO, CLP1, TANGO2, KATNAL1, RBP4, TUBB3, GSTO2, RAB22A, PANK2, SF3B2, TIRAP, CDK16, NUDT21, SLC1A6, CA12, BEX1, GCAT, KPNA2, B3GAT1, PLPP7, ALDH1A2, RAB40C, RBM11, KBTBD7, NMRK2, PPP1R3F, U2AF1, BBS4, NPIPB12
Column: elife-70779-fig8-data2.xlsx-Raw_enrichment_results-Unnamed_164
Caption: of the adjusted p-value of each term. See also Figure 8—source data 1 and **Figure 8—source data 2**  Enrichment results of the genes in the consensus module (colored ‘turquoise’)

Genes (384): FDX2, TIGAR, DCTN5, RHOV, CAPRIN1, LRRC10B, TTC9C, SORCS3, ZDHHC5, GNG13, RYR1, FGF9, SHD, ZNF780B, ADAM32, DENR, CNFN, PSMC4, BAHD1, ASIC2, SNAPC2, PDCD11, MORN4, PANX2, POU6F1, ZNG1E, CBLN2, CARMIL2, PPP1R16B, VWA8, ATP8A2, TRMT6, KATNAL1, PRRT2, NT5DC3, ZNF287, BCL11B, NOS2, ELAVL1, MMP24, SPNS2, SLC25A42, SLC26A11, TEX30, KICS2, LMTK3, DNAJC28, SLC35A2, NKRF, AZIN1, GSS, NOP56, FANCM, GPC3, GPR107, IDS, RAB9B, CTSA, CSNK1G1, PRAG1, FRMD3, RPP25, HECTD4, LRRC37B, CHAMP1, RABL6, ZBTB7A, DOK4, PLXDC1, RTL1, IPO5, URB1, ANKRD54, RMI2, ALKBH5, TTC9B, HCN4, TTI1, DNAJC24, LASP1NB, PDHA1, SHC3, MYZAP, ACOT9, MACROD2, TASP1, G6PD, SOHLH2, TTC19, SACS, HTR7, USP31, RAB12, KLHL35, SLN, PSMD12, PDXK, INHBE, MAPK8IP1, B9D2, RORA, CLCN7, SFRP5, CDIP1, ANKRD26, ARHGEF9, TRIM3, CBLN1, SHROOM2, WIZ, CIT, GCH1, AMIGO2, SLC39A4, TMEM185A, WDR24, CSTF2, SLC2A13, ZNF592, TTPAL, GLCE, TEDC2, PPFIA2, CNIH2, ADNP, APBB1, STMN3, LRP12, DNAJA3, SLC9A6, DHPS, MATK, TRIP11, TDP1, DPYSL2, NEDD4L, CSNK1G2, CCDC87, OTOGL, VPS33B, CACNG8, SLC27A4, PUS7L, MBD1, USP27X, ZNF875, CCNE1, FBXL16, MAPK6, DGKH, GLB1L3, AARD, PRICKLE1, RNF26, C14orf132, HSPA12A, ZNF25, SC5D, DUSP5, HES7, RASL10A, CDC25B, ZNF41, BEX5, PPP5C, NRIP1, KCNQ2, DGKZ, MARS1, TRHDE, CCDC62, TRMT2B, HSDL1, TOMM34, GLB1L2, UBXN2B, KLHL42, SCARB1, NALF1, NEIL2, CWF19L1, CDKL1, SUCLA2, UBQLN1, COPG2, MAZ, SCARF2, AMN, SLC37A1, GPRIN2, PLBD2, DUS1L, TXNDC11, RCVRN, FAM135B, ZNF304, RAB3A, CELF5, TRAPPC2, IQSEC3, PANX1, HLCS, ADAMTS13, UNC119B, TMEM65, FHIP1B, TUBGCP4, HAS1, ZNF286A, AKAP10, TSHZ3, PGM2L1, SYT12, C17orf100, FOXRED2, NLE1, LRRC56, PARP11, PCCA, ARMC6, UBE2I, KIF3B, RACGAP1, RBM12, KRT81, SNAP29, WDR25, HSPA14, CMAS, FBXO33, CHUK, KIRREL3, UBASH3B, PNMA6A, CSTF1, NUDT11, ITFG1, ELMOD1, TRIM37, CDC50B, GOT1, HACD3, UBE2Z, SMIM17, SULF2, ARSG, PKMYT1, TBCD, SKIDA1, WNT3, SLC9A7, MDGA2, ANAPC7, VAPB, EEF2, GEMIN4, AKAP11, RAB40C, CELF4, SLC35G1, CRHR1, FAM168A, CYRIB, LGI1, PISD, MOSPD1, ZFP3, NCS1, GRK2, CCNY, SV2B, PANK2, COL13A1, GLT8D2, RBM20, KCNAB3, PTPN3, TAC3, GART, CCDC6, HRK, ENO2, CKMT1B, SDR9C7, ZNF416, STK32C, COPB1, CASKIN1, GPR22, ZNF829, PHLPP2, SPATA2, INA, CCNDBP1, PDZD9, KAZALD1, CALY, LONP1, CRB3, TCEA2, ADARB1, KBTBD7, KCNC3, OLFM1, SNURF, PLEKHA5, AP2A2, PGRMC1, SHFL, GNB1L, CAPRIN2, FBXO21, ERICH5, SUDS3, PRPF40B, ARMH4, VPREB3, ITPKA, IER2, STX1B, ALOXE3, MAGEC3, LIN52, CRTAM, RNF24, CMTM4, SCAMP5, VAT1, HSD11B1L, DBF4B, YARS2, ZFP91, TRAPPC9, PVALEF, ADAMTS10, DEF8, CEMIP, GABARAPL1, POMT1, VAC14, CAPN1, HSPH1, CELF2, PNPLA3, POLR1G, PEG3, CENPN, SQLE, ANO5, HIPK4, SLC16A7, FAM222B, FASN, ST6GALNAC6, APP, BBS4, MEX3B, OGFOD1, EPB41L1, ESRP2, TMEM191B, KLHL33, PLEKHA2, FZD3, IARS1, TIMM29, INTS6, PLAA, MCTS2, ARIH1, NAT2, ULK1, TNFSF9, NMT2, THOP1, ENTREP2, MMD, MSL1, AQP3, RMI1, CACUL1, RTL10, FBXW5, MLLT3
Column: elife-70779-fig8-data2.xlsx-Raw_enrichment_results-Unnamed_165
Caption: of the adjusted p-value of each term. See also Figure 8—source data 1 and **Figure 8—source data 2**  Enrichment results of the genes in the consensus module (colored ‘turquoise’)

Genes (380): FGF14, ZNF365, NBR1, DNAJC5, SSTR2, TTC19, ZBTB25, SKA1, EIF2S3, AMBRA1, TYW2, FNDC3A, PRR14L, PTHLH, ZNF304, AGTPBP1, TLNRD1, JHY, MAPK1, QTGAL, VPS18, CKMT1A, ZNF821, PHLDB3, TMEM35A, PWWP2B, TLE5, PPP1R16B, ACSL4, HMCN2, CDIPT, ECPAS, ATP2B3, BTBD18, ARL2BP, BORCS5, ADAM11, PHKB, CAPN12, ATP9A, USP22, PEAK1, MLST8, PKIG, YBX2, RPRML, AP3D1, NMRK2, ATP6V1C1, SOHLH1, SERP2, FASN, AP2B1, POP1, ZNF875, SPAG4, CENPV, GLT8D2, LRRK2, EEF1A2, CLCN5, KCNB1, UNKL, BCL2L10, WASHC5, LENG9, ZNF74, MASTL, AJM1, RAPGEFL1, KRT18, LIG4, ANKRD13D, TP53RK, CDK16, SCAMP5, UQCC1, SYT7, KLK5, USP10, NOL6, NKRF, TUBGCP4, HES7, FGF13, SYT15, ZNF263, FAM174B, PDE4C, GLE1, PARVB, PTF1A, AIFM2, STMN4, GNG13, TXNRD1, FBXW9, DLK1, ZNF569, NOS1, RAB6A, PLXNA4, KATNB1, GDPD5, EIF3L, TP53BP1, AP5S1, EXT1, CACNA1H, ENOX1, ZNF57, NDUFAF5, PIF1, ZC3H7A, BTRC, TIAM1, SLC5A3, PRRT2, MTHFD1, TRIM72, DPY19L2, PUS1, ZNF610, SPOP, TMEM117, DNAJA1, FAIM2, ALOXE3, PNMA6F, MTRF1, EFNB2, TLL2, UPF2, FBXW8, PKNOX1, GSPT2, TOP1, BBIP1, UPB1, GCAT, ANGPTL6, ARK2N, PDHX, MFHAS1, ATP7B, CCKBR, MAP2K1, ALDH1A2, RPAP1, TIGD3, SMARCD1, XKR7, BRI3BP, PHF20, LRRC37A, DTX1, SRRM4, SESN3, ANKRD24, ADAMTS5, SLC45A4, FLOT2, FBXL16, TUBB4A, VAPA, PHLPP2, CHGA, HIF1AN, WDR74, GLYR1, MDGA2, AREL1, SPRING1, POLR3F, ADRA1D, B3GLCT, EEF2K, CPAP, VAMP2, TSHZ3, SLITRK4, RAE1, AP1M1, LOC102724594, NSMCE3, PDZD8, RCN1, MGRN1, ARHGAP44, HCCS, RHOT1, DEAF1, RAPGEF1, SORL1, CCDC86, MIEF2, NMT2, ENTREP2, OTUD5, SORCS1, MACROD2, RNF24, LRRC49, B3GAT1, SLC2A6, UPF3B, CA7, RBP5, ACOT8, CNNM1, ARFIP2, ZNF835, BCAP29, RNF6, ALOX15, NCAN, ATXN7L3B, CALHM1, DGKH, NPTX1, HSPA8, TMEM185A, IKBKG, ERC1, TMEM106C, NCS1, CPEB1, CKS2, TMSB15A, MARS1, DGCR2, CENPP, ZNF574, SLN, CRK, NIN, ZNF134, PRKCB, ZNF658, CPEB3, KPNA2, ZNF554, RNF152, ATP6V0C, YPEL2, B4GAT1, FAM171A1, ARMCX2, FANCF, FSD1, CYP46A1, RMI1, CACNB1, TTC3, BICDL1, EIF3A, USP25, ZNF33A, TMEM132E, SLC25A42, DBNDD1, GRP, SBF1, SYAP1, SLC6A15, ZNF559-ZNF177, ST8SIA1, MLLT1, USB1, ZNF780A, SLC35G1, METTL22, KLHDC2, CMIP, TIGAR, ARHGDIA, GSKIP, EXTL3, CTXN1, PUS7L, UBE2L5, PLA2G15, ANKRD27, PSD3, SLC35F2, DLGAP4, BCAS4, CACNA1A, ELK1, ALPK3, WDHD1, MAN1B1, KIFC2, SYNJ1, GNS, PKP2, ARVCF, DNMT3B, SH3KBP1, PI4KA, FAM86B1, DBP, TRIM3, CWF19L1, FERRY3, TOP6BL, CCNA1, HPRT1, SV2B, USP2, SPTBN4, NAB2, SNN, CA12, PSMC1, PLXDC1, STK24, ARHGEF25, NPTN, GPN3, GLB1L2, MPND, PARD6A, DGKE, EARS2, FAHD1, HEATR3, UBQLN1, NUP88, PIP5KL1, DGKZ, PRSS8, PCBP3, LSM14B, ZNF839, ZNF219, DENND5B, SPRN, DACT1, RHOV, KLHL9, PARP2, ADAM9, FLRT3, GRK2, FANCM, RTN2, ZBTB7A, AP1B1, PNMA8A, MUC6, TRMT61A, HCN4, RNF34, SMARCA4, SDCBP, CARM1, RHBDL1, ABCB9, PI4K2A, SLC4A8, GATD3, AMER1, NKX6-3, NLK, INSC, CSNK1D, ASAP1, FLCN, LIN7A, ZFPM2, NEU3, ZIK1, TMX4, FZR1, SLC9A6, KCNK9, CAMSAP3, NETO1, PTPRA
Column: elife-70779-fig8-data2.xlsx-Raw_enrichment_results-Unnamed_166
Caption: of the adjusted p-value of each term. See also Figure 8—source data 1 and **Figure 8—source data 2**  Enrichment results of the genes in the consensus module (colored ‘turquoise’)

Genes (381): SLC7A6, TRIM9, RNFT2, NDRG3, DKC1, TSNARE1, EPS8L2, GRIPAP1, PGP, ANK1, NRIP1, ANKRD13D, RPAIN, IRS2, PTGR3, MAPK8IP2, ZFP64, IDS, ZNF540, ZSWIM3, INPP5A, TSPAN7, CD276, RASL10B, GOLGA8H, NCAM2, NOS2, RBBP7, SLC25A32, GPRASP3, TBKBP1, ANKRD54, INSM1, CLMP, RANGRF, IQSEC3, AQP7, KCNT1, ARL17A, HNRNPL, CHRM5, ERICH6B, TSPAN19, RMI1, BCAS4, NTRK3, YWHAH, RAD51AP1, CLTC, CLSTN3, CACNG3, ZNF562, HERC1, EGR2, RNF24, SLC38A8, SPTAN1, ATL1, SEZ6L2, NIPAL2, TESC, SEC61A2, GNAZ, ZFP92, COL2A1, TMEM62, KIF21A, EEF2, PRSS55, KIF5A, XPOT, TDRD12, KIF3B, ANKRD27, EPS15L1, SLC25A45, KCNK15, PSPN, EID3, RRAD, ELAVL1, TIMM8A, DAPK1, FAM216A, ZNF575, TTC19, TRAPPC9, TANGO2, TOLLIP, RNF113A, FBXW5, LINGO1, AMBRA1, USB1, SLC23A2, CDKN2A, SYNGR3, PDZD4, ASS1, SLC5A2, CLTCL1, LTBP4, MDGA2, ADNP, C17orf75, UBXN6, TRIM72, PDCD7, ZFYVE27, CENPV, XPNPEP1, FTCD, ABAT, ZSWIM4, CNTN5, PTPN20, DNAAF2, CALM1, ATG13, LPIN2, MAPK8IP3, NEURL1, TXNDC11, CACNA1H, KIAA0513, GRIN1, AKAP5, GLYR1, TRIB1, CNTN1, TBC1D30, HSPA8, BAIAP2L2, SS18L1, ESRP2, MAFG, ZNF512B, RBBP9, MICU1, SLC25A25, NPTN, FRY, RAB18, RTTN, BEX5, SGSM1, NUDT10, NEURL4, AP3B2, R3HDM2, TPSB2, COG1, REM2, NECAB3, PDZD7, SLC29A2, ADAMTSL2, THOC5, WDR76, PIGS, ACBD4, TLL2, HAP1, UBFD1, CDK8, BAIAP2, SEMA4G, DDX55, WNT5B, DNAJC28, TRAF3, STAC2, SLC25A15, SCARF2, JKAMP, NLRP2, MINK1, SEMA6B, ATP8A2, VAMP2, DIRAS2, LETMD1, GNB5, THY1, PRNP, PABIR2, CNKSR2, SYT12, TAOK3, SLC43A2, TIMM10B, CDR2, KLK7, TMEM186, SULF2, B3GAT1, ARL4D, ALG11, MMP15, HIF1AN, GNG7, ARK2C, TCP11L1, DOK6, EXOC4, SPC24, SERP2, YJEFN3, MEGF8, SYT15B, FAM86B2, ZNF528, RTN3, PPFIA2, TOP1, TM9SF3, FJX1, CCNP, ZNF33B, TVP23B, SEPTIN6, NALCN, NELL2, SBNO1, RACGAP1, TNFSF9, ZFP91, SNAP29, VPS18, FUT1, PMEPA1, EPB41L1, CHAF1B, CCDC91, LONP2, ADAM32, HSPH1, PTPRT, LZTS3, CDADC1, UBASH3B, CALM3, TP53BP1, PIP4P1, MED9, AKAP1, AGTPBP1, PPP1CA, PRSS3, C11orf58, BICD1, ZNRF1, DUSP4, ZNG1C, ZNF484, STMN3, EFR3A, EML1, RAB35, ZNF41, GOT1, TMEM117, GPR158, MAGED4B, KIF11, SAMD12, ZP1, TIAM1, GLG1, DPCD, PNMA3, STARD5, IFNAR1, MAP6, RSPO2, DCC, ST8SIA2, PIN1, C2CD5, SHD, ZBTB25, CIAPIN1, TTC9B, P4HA3, TOX3, SPRYD3, ARFIP2, YIPF2, ZNF630, LRRC28, AKAP11, ZNF570, LPL, TEX30, SLC35F2, DYRK1A, TIGD7, AACS, ACYP1, TXNRD1, CHAC1, DOC2B, MACROD2, NAPG, SETX, SLC26A4, RNF139, NSMAF, FOXK2, ZNF154, RTL1, ZNF134, MBTPS2, SHOC2, NUDT15, APBB1, LDOC1, TPM1, GSPT1, FZR1, TRPM2, TPBGL, KDM2B, PLCB1, DDX54, TRIM69, MOAP1, DGKH, FBXO34, ZG16B, TNPO2, TMEM266, MYO16, BORCS8, FOXH1, FIGNL2, PDXK, CYP2E1, PEG3, NUP50, GRK5, TRIM35, KCNJ12, CACUL1, THAP10, CCDC144A, SNAPC2, DAGLA, PRDM10, CREBL2, MSL3, ITGA3, ZNF57, ZWILCH, NXPH4, POLE, RTL9, OSBPL8, CIT, HMCN2, ZNF530, TMEM59L, SLC25A41, C11orf87, LIG3, MYPOP, METTL15, VRK1, DNAJC25, TLE6, FBXL16, AR, BAG5, DHRS13, ANKRD24, PIP5K1C, CDKN2D, NDUFA9, FAM171A1, RBM12, PTER
Column: elife-70779-fig8-data2.xlsx-Raw_enrichment_results-Unnamed_167
Caption: of the adjusted p-value of each term. See also Figure 8—source data 1 and **Figure 8—source data 2**  Enrichment results of the genes in the consensus module (colored ‘turquoise’)

Genes (385): OTUD7A, NDEL1, ASIC1, SERP2, CDYL2, SIM2, DNAJC28, RITA1, ADAMTS5, KDM8, FSD1, FBXO27, ZNF468, B3GLCT, CFAP20, RAI1, RIC3, NPAS4, SFRP5, PNCK, PARN, KLHDC2, SLC2A13, ADGRB1, GART, GGT7, CES3, RSL1D1, ZNF77, NUAK1, ST8SIA5, DCX, SYCE1, ADRA1D, PIF1, TACC2, ZNF174, CDC123, CAMSAP1, USP25, SHANK3, PTER, UBE2R2, ZNF592, GRK5, PIP5K1B, EFNB2, MATK, ERICH6B, CDK20, SORD, RPRML, FGF8, ERC1, PGAM5, KCTD13, INSYN1, KATNB1, TMEM255A, SUPT16H, PNMA6A, HSP90AA1, SHD, SLC23A2, ADNP, TMEM184B, PSMD11, TECTA, C1QL3, SCML2, TMEM132C, DNAAF2, NTHL1, NOTUM, INHBE, NETO1, KBTBD6, PTCHD1, SYN3, PALM3, CYRIB, RAB37, BMS1, RAB40B, TRIP11, PGBD4, ACLY, BCAT1, SUCLA2, KCNS2, MYH10, TIMM10B, MPP7, FRAT1, MAL2, TIPE1, RAD51D, ACVR1B, MAN1B1, FAM163B, RNF6, IGLON5, CCNP, PRDM12, XRCC1, CENPV, ZFP1, ZMAT4, DLGAP4, AKAP5, RHOXF1, SCYL1, CDK8, TMEM74, CDS2, PLCB4, HEXIM1, CSRNP2, EGLN2, MPP1, CDH24, MFSD12, DNAAF9, DNASE1L1, SHFL, GNG13, ATP6V1B2, PFKM, MPPE1, STOML1, DET1, ATG13, RIMS4, SLC45A4, ELAVL2, LRRTM3, CCDC86, EIF3L, R3HDM2, ARHGEF7, ZNF134, TMEM97, LCTL, DEGS2, SLC25A23, PPTC7, FBXL14, ELAVL3, KCNA1, SACK1G, SLITRK4, MADD, PIN1, KLHL22, RAB27B, CARM1, SPTLC1, CASK, DNMT3B, SPATC1L, WASF3, SLC2A14, POLR3F, CBLN1, CEP126, MBTPS1, CLMP, HERC1, GATD1, MN1, ELK1, EXOC6, BCR, MMP15, PPP1R16A, TDRD12, HS3ST2, RAB22A, DNM1L, MTMR9, FTSJ1, RUSF1, PIP4K2C, DDX55, ZNF74, NCAN, PEAK1, WNK2, DNAJA4, ADAMTS10, DLD, CA8, TRMT9B, PRPF19, NELL2, ESRRB, PLD3, FLYWCH1, GRK2, SLX9, FSCN2, UBR7, LRRC4C, SEZ6, CRTC1, PHF20, CDKN1B, TRIM3, SRRM4, DUSP3, POLD3, ABCA3, NR2E3, RET, ZNF154, ALDOC, RTBDN, MEX3B, ZFTA, AQP3, GRAMD1B, KIAA0753, CYP24A1, TMEM186, NIN, FBXO21, MTMR4, CILP2, ZER1, DUOX2, BCL7A, BICDL1, SAMD10, RNF208, CSTF3, RIMS2, TP53RK, SMPD3, TLE5, ARHGAP20, TFE3, YEATS4, LBHD2, EID3, TSC1, VN1R1, SAMD14, SEPTIN5, NAPB, KPNA3, APLP2, MARCHF9, ARMCX1, DACT1, EIF2S3, PNMA8A, AGTPBP1, CD276, GALNT8, OTOGL, GEMIN4, LYSMD4, SFXN3, FLRT3, FEN1, MAPK8, CA4, FAAP24, NCR3LG1, LTK, BRSK2, GGNBP2, NUDT4, PHLDB3, PJA1, SQLE, KCNA4, DDX10, HACD3, SEC23B, GALR1, MTHFD1, GNG2, THOP1, PDZD7, KITLG, RILP, CCDC92, MYO5A, SMIM10L2B, SP6, STN1, PTK2B, BEX1, TG, SLC35B4, DCTN5, AKAIN1, ZNF814, TBCD, CD226, METTL22, ADRA2A, PLD6, PRICKLE1, SLC35E1, NIPSNAP1, MOCS3, GNS, TMEM185A, ADGRA1, PPP1R1A, SIRT4, RDH13, NUMBL, GID8, DOC2A, LHB, PMM2, C17orf107, ZNF287, SLC38A1, TMTC1, FNDC3A, TNK1, PITPNM1, CHUK, TDRD9, KL, MAGED4B, HUNK, NLK, HRK, SMIM18, TM9SF3, DACT3, SLC25A41, SMNDC1, GSE1, FRMPD4, SRSF6, SIRAL2, UBE2I, TCEA2, PRMT7, SEMA6B, HSPA8, MCU, DGAT2, SYT15B, SLC5A2, BCL11B, TM7SF3, ARMCX5, TIMM29, IRS2, ZBTB7A, DAPK1, GAD2, CKMT1B, AFF2, HAPLN4, PTPRT, TSPYL2, AKAP11, CAMSAP3, PTGIS, UBE2L3, FBXL20, CTXN1, PFAS, ZNF540, CHP1, CES5A, DSN1, GATD3, PTGES2, IGSF5, SPTB, UGCG, CKAP2, CCNDBP1, AP3M2, IQSEC3, PPP1CA
Column: elife-70779-fig8-data2.xlsx-Raw_enrichment_results-Unnamed_168
Caption: of the adjusted p-value of each term. See also Figure 8—source data 1 and **Figure 8—source data 2**  Enrichment results of the genes in the consensus module (colored ‘turquoise’)

Paper: PMC9005191 (part 19 of 167)
